Paper: PMC12033032
Gene lists read by software from the paper's tables and supplementary files (Rummagene). Names were converted to human gene symbols, whatever the organism studied; row order is not kept.

Column: btaf134.nxml-Table_2-Unnamed_2
Genes (6): CTNNB1 EP300 KDM6A KMT2C KRAS PIK3CA

Column: btaf134.nxml-Table_2-Unnamed_3
Genes (5): CTNNB1 PIK3R1 PTEN SETD2 SMAD4

Column: btaf134.nxml-Table_2-Unnamed_4
Genes (6): CDH1 EGFR EP300 KDM6A SMARCA4 TLR4

Column: btaf134.nxml-Table_2-Unnamed_5
Genes (6): ANK2 CDH1 CREBBP KMT2A PDGFRA PIK3CA

Column: btaf134.nxml-Table_2-Unnamed_6
Genes (6): AKT1 ATM KRAS NCOR1 NF1 UBC

Column: btaf134.nxml-Table_2-Unnamed_7
Genes (6): ATM ATRX BRCA1 CREBBP EGFR TLR4

Column: btaf134.nxml-Table_2-Unnamed_8
Genes (6): ANK2 MYC PTPRC RUNX1 SETD2 SMAD4

Column: btaf134.nxml-Table_2-Unnamed_9
Genes (6): ACTB ATRX BRCA1 FN1 KMT2A UBC

Column: btaf134.nxml-Table_3-Unnamed_3
Genes (6): ACTB CTNNB1 KMT2A KRAS PIK3CA SMAD4

Column: btaf134.nxml-Table_3-Unnamed_4
Genes (5): EP300 FOXA1 KDM6A PTEN SMARCA4

Column: btaf134.nxml-Table_3-Unnamed_5
Genes (6): ACTB CDH1 CTNNB1 KMT2A PIK3CA PIK3R1

Column: btaf134.nxml-Table_3-Unnamed_6
Genes (6): ATM CREBBP CUL3 KMT2C NF1 PDGFRA

Column: btaf134.nxml-Table_3-Unnamed_7
Genes (6): ARID1A ATM CDH1 NCOR1 PTPRC SMAD4

Column: btaf134.nxml-Table_3-Unnamed_8
Genes (5): ATRX EP300 KRAS SPOP TLR4

Column: btaf134.nxml-Table_3-Unnamed_9
Genes (6): ATRX BRCA1 EGFR PRKDC RUNX1 UBC
